Paper: PMC11544644
Source: Rummagene, which extracts columns of genes from supplementary tables. Genes are given as human symbols even where the study used another organism, and not in the table's order.

Column: IID3-12-e70052-s003.docx-0-Supplementary_Table_1_Vesicle-mediated_transport-related_genes
Genes (665): CALM1, KIF22, FTH1, GJA10, PPP6C, YWHAQ, VPS25, KIFC2, TBC1D20, CHMP2A, TUBB2B, TUBA1C, COPG2, SEC22C, CLVS1, GDI1, SPTA1, KIF25, RAB12, KDELR3, RAB18, TRAPPC12, ALB, ITSN1, EPN1, ARPC2, CSNK1D, TBC1D2, RAB27B, MVB12A, TF, GORASP1, VPS53, KLC3, CHM, UBQLN1, DENND2C, AGPAT3, SEC16B, SCFD1, ARPC4, MCFD2, UBB, AP1B1, M6PR, TSG101, COL1A2, RAB31, RAB30, GJB7, ARL1, RHOQ, DNM3, AVP, AP1M2, GJA3, BICD1, COPE, AP3S1, HYOU1, EPS15L1, ARF5, TOR1A, ITSN2, FNBP1L, RAB3GAP2, ARRB2, HIP1R, KIF2A, SYT2, MSR1, RAB11A, UBA52, SH3GL3, ARF4, HIP1, RACGAP1, SPTBN5, KIF4B, GJA8, TRAPPC6A, MASP1, GJD4, CYTH3, KDELR2, VPS54, GCC2, TMF1, VPS37B, STX18, C2CD5, GABARAP, STAM, ALS2CL, APOB, ARFGAP1, DTNBP1, CHMP6, KIAA0319, TRAPPC2, TRAPPC10, NAA38, RIN3, STX10, TSC2, CHRM2, COPS4, AP2B1, SEC23IP, KIF5A, TRAPPC11, IL7R, TUBB6, VPS45, RABGEF1, DNAJC6, DYNC1LI1, PLA2G4A, GOSR2, INS, ANK3, KIF2B, DNASE2, TBC1D16, KIF21B, GJC1, RAB39A, BIN1, BLOC1S6, STXBP3, RABEP1, HP, RALA, GAK, SURF4, RAB36, GCC1, CNIH3, RAB3GAP1, KIF15, SPTBN2, SBF1, KIF3B, TMED9, FOLR1, RAB9B, CNIH1, PACSIN2, SH3GL2, AGTR1, SYT11, ACTR10, COPS7A, ARFIP2, SYS1, FNBP1, COL4A1, SEC24B, SEC24A, STON1, GJB2, KIF6, EPS15, BLOC1S3, PIP5K1C, ARRB1, CYTH2, TPD52, TBC1D13, TBC1D24, GOLGB1, DENND3, CD4, AKT3, CLTCL1, GOSR1, AP1G2, CTSZ, GJA5, BET1L, DVL2, YIPF6, LDLR, ARFGAP3, SNX18, BNIP1, CHMP4C, ADRB2, TUBB8, KIF2C, PACSIN3, TXNDC5, TUBA3E, CLTA, SYTL1, COPG1, SYT1, COG1, COPS6, COLEC11, COPS2, ACTB, SCOC, TRAPPC13, HGS, KIF13B, KIF20A, CHMP5, TBC1D10A, TRAPPC2L, SAA1, STX17, AAK1, MIA2, COL1A1, KIF9, RAB3IL1, CHMP4A, STAM2, ALS2, KIF18A, BICD2, SNF8, APOL1, DENND1A, ACTR3, CLTB, CYTH4, RAB6A, RAB1B, SNAP91, ACTG1, RAB1A, CPD, PRKAB1, SLC2A8, KLC2, F8, VPS37A, CLINT1, KIF5B, SSC5D, SPTBN4, EPN2, SH3GL1, TBC1D14, PPP6R3, FCHO2, TFRC, EXOC5, USE1, SAR1B, DYNC1H1, TBC1D1, TFG, DENND1C, TRAPPC4, RAB33B, UBAP1, RAB8B, COL7A1, GJB6, EGFR, SCARB1, TRAPPC5, TBC1D10B, TMED2, TBC1D25, RAB14, GJA4, DENND4B, AP1S3, ARF3, ULK1, MIA3, TUBA1B, RAB10, TBC1D8B, WNT5A, FZD4, CENPE, CD59, ASPSCR1, KIF1C, PIK3C2A, MARCO, ACTR2, RAB7A, NAPA, VPS28, TBC1D3, VAMP2, RAB6B, NSF, DNM1, TMED3, SEC22B, CNIH2, RAB4A, RAB32, GRK3, AP2A1, COPS7B, LMAN1L, SCARB2, HPR, TRIP10, CTTN, IGF2R, KIF21A, DENND6B, SERPINA1, GOLGA2, TGOLN2, TRAPPC1, KIFAP3, KIF4A, AP2S1, TRAPPC9, PAFAH1B2, RAB13, KIF18B, CAPZA1, DCTN2, GALNT1, AKT2, VAMP8, BET1, NAPG, NAA30, DYNC1I2, DCTN5, RPS27A, SH3D19, SYT9, AP1S1, CD3G, DENND5B, STX6, AKT1, AP2M1, TRAPPC8, RHOBTB3, PICALM, COPA, LDLRAP1, AVPR2, ACBD3, SEC24D, CHMP3, MAP1LC3B, NEDD8, RAB9A, UBC, COPS8, SPARC, SYT8, AP4B1, RABGAP1, CAPZA2, TUBB1, TOR1B, AP1G1, GGA2, VTI1A, STX16, GOLGA1, ARFRP1, EXOC4, RAC1, KIF20B, BTC, TBC1D10C, TUBA4B, ANKRD27, RIN1, PRKAG3, HPS1, TUBA4A, TUBA1A, LRP2, EXOC8, SNX9, TJP1, RAB21, CBL, AP2A2, HBA1, HPX, HSP90B1, SPTBN1, CHMP7, PREB, CCZ1B, SCARA5, TRIP11, SNX5, VPS36, JCHAIN, MAN2A2, AMPH, RGP1, STON2, CHMP2B, GNS, KIF16B, UBQLN2, DENND4A, KIF26B, TRAPPC3, KIF1A, RINL, RAB43, PAFAH1B3, COG5, CYTH1, COPZ2, USP6NL, LMAN1, APOE, ACTR1A, PRKAG1, MVB12B, COPZ1, GDI2, TRAPPC6B, MON1B, APOA1, SYNJ2, GOLGA5, EXOC2, RABEPK, PUM1, PAFAH1B1, SEC31A, TSC1, COG7, KIF3A, VPS51, GRIA1, RINT1, LMAN2, PRKAG2, HSPA8, CHML, LRP1, COG3, COG6, TUBA8, ARPC5, MYO5A, AP4M1, RAB11B, GRB2, EPGN, CLVS2, CD55, GABARAPL2, PACSIN1, GOLGA4, SEC24C, RAB39B, GGA1, RAB3A, SLC2A4, NECAP2, AP1S2, CCZ1, GALNT2, LMAN2L, CLTC, NBAS, KIF1B, YWHAZ, APP, SLC18A3, SNX2, GJB4, VPS37D, DENND1B, EXOC7, DYNC1LI2, HBEGF, SPTAN1, MYO6, DCTN6, CHMP4B, MAN1A1, NECAP1, PRKAA2, KIF27, VPS4A, SORT1, TPD52L1, YWHAG, OCRL, RAB5C, KIF19, CUX1, SNAP23, EXOC1, HBA2, CFTR, KLC4, TUBB4A, STX4, F5, ANK1, MAN1C1, COG8, GRK2, HPS4, PLIN3, DAB2, SPTB, KIF11, PLA2G6, COPB1, MADD, NAPB, YWHAB, MAN1A2, EGF, REPS2, COPB2, DNM2, RAB33A, FTL, EREG, COG2, OPTN, SH3KBP1, GJB5, YKT6, KLC1, CD36, DENND2B, STAB1, RAB7B, SCGB3A2, TBC1D15, GGA3, RAB27A, KDELR1, RAB3IP, RAB35, GAPVD1, CTSC, DENND6A, DYNC1I1, AREG, EXOC6, TMED10, BLOC1S1, RAB8A, HSPH1, VTA1, COG4, SYNJ1, VAMP7, YWHAH, STX5, SEC23A, TMEM115, AP3B1, TUBA3C, CD3D, SFN, RAB5A, NAA35, ANK2, DCTN1, GOLIM4, DCTN3, RAB41, GJC2, USO1, KIF12, ZW10, GJA9, REPS1, SEC13, SNAPIN, ARPC3, ARF1, MYH9, AMBP, VPS37C, SNAP29, GJD3, CD163, TBC1D17, COPS5, MYO1C, GJB1, GBF1, VAMP3, RIC1, EXOC3, COLEC12, TUBB8B, TGFA, MON1A, ARPC1A, DCTN4, WASL, DENND5A, SCARF1, DYNLL2, PRKAB2, CAPZB, STAB2, AGFG1, FCHO1, KIF26A, COL4A2, SEC16A, ARFGAP2, SBF2, KIF3C, COPS3, YWHAE, ARF6, DYNLL1, TUBAL3, ANKRD28, TMED7, CALR, TUBB2A, LNPEP, KIF23, TBC1D4, ARCN1, AP1M1, GPS1, TUBA3D, GJA1, SRC, MAN2A1, HSP90AA1, DENND2D, AP4S1, DENND2A, RIN2, SEC22A, DENND4C, RAB38, TUBB4B, GJB3, RALGAPA2, SGIP1, GJD2, RALGAPB, TACR1, TUBB3, VPS4B, CAPZA3, VAMP4, HBB, COL3A1, RAB5B, ALPP, BLOC1S4, AP4E1, PPP6R1

Column: IID3-12-e70052-s003.docx-0-Supplementary_Table_1_Vesicle-mediated_transport-related_genes_2
Genes (669): VPS54, SNX9, PIP5K1C, COPS6, TUBA1C, CNIH3, CYTH3, NEDD8, AP2S1, DNM1, DYNC1H1, YWHAG, ARF5, DENND6B, SPTBN1, KIF25, COPS7B, GJB1, STON1, RAB3IP, ARF6, ARPC1A, RAB3IL1, PRKAG2, CD36, COL4A2, AKT1, KIF3C, PACSIN3, RAB33A, APOA1, ANKRD27, RAB5B, GOSR2, SEC22B, AP1G1, PRKAG1, BICD1, SEC24D, C2CD5, TPD52, DENND4C, DENND2A, ADRB2, NSF, TFG, EXOC6, CAPZA3, LRP2, TXNDC5, DYNC1I1, GALNT1, KIF1C, DNAJC6, TGFA, WNT5A, TRAPPC3, ARRB1, LOC102723407, KIF13B, YWHAH, ARPC4, COPZ2, APOE, KDELR2, BET1L, SYT1, COLEC11, COG4, KIF16B, YKT6, TRAPPC12, RAB27B, HIP1, TRAPPC10, KLC2, PACSIN2, VPS53, PPP6C, FNBP1, PLA2G4A, SYT9, SGIP1, TFRC, ALB, ASPSCR1, CALR, CYTH4, SURF4, RAB3GAP2, YWHAQ, SNX2, SPTB, RAB31, SYT11, GJB2, MASP1, ARCN1, KIF21A, SEC22C, HPS4, MAN1A2, SNAP29, TMED9, GABARAPL2, JCHAIN, RIN3, AKT3, RAB36, DVL2, ITSN2, GOLGB1, KIF4B, EXOC1, AMBP, CAPZA1, COG7, CYTH1, PAFAH1B3, VPS25, TRAPPC8, KIF26A, BIN1, TSG101, BICD2, COPS4, DNASE2, IGF2R, TBC1D15, SEC16B, SLC2A4, SCARB2, COPG2, TRAPPC2, PAFAH1B2, ALS2CL, TBC1D2, RINT1, STON2, CHRM2, FCHO1, STX18, FTL, SAA1, MON1A, CTSC, TF, EPN1, DTNBP1, GPS1, KIF26B, COPE, PRKAG3, KIFAP3, HPR, TUBA8, SEC13, FNBP1L, TBC1D3, SCARA5, RAB5C, KIF23, PICALM, SAR1B, ANK2, GJA4, HPX, GJC2, TRIP10, DCTN5, MCFD2, MYO1C, CFTR, CD3D, KIF11, CHML, KIAA0319, CLTCL1, DENND4A, MON1B, CUX1, COPS2, VPS4B, CYTH2, USO1, GJB6, AKT2, KIF2B, HBEGF, NECAP1, SYT2, SYNJ1, USE1, TBC1D13, EXOC8, TSC1, LDLRAP1, RAB11A, GAPVD1, PACSIN1, RINL, TRAPPC6B, STX10, BLOC1S4, CALM1, MYO5A, GALNT2, KDELR3, GJA10, RGP1, VPS4A, GJB3, TJP1, RAB35, STX6, KIF12, GJA3, ACTR10, COPS7A, AMPH, RHOBTB3, INS, ARFRP1, SYTL1, DENND3, CTSZ, AP1S1, CHMP4C, RAB3A, TMED10, RIC1, SH3KBP1, CHMP4B, NAPA, KLC1, CHMP5, GOLGA4, AGTR1, GOLIM4, GJD4, CHMP2B, IL7R, SEC24A, EPN2, STX17, BLOC1S6, TUBB4B, RAC1, SPTBN2, EXOC3, ACBD3, ACTG1, SNAP91, GOLGA2, VAMP8, RIN2, VPS51, STAB2, DYNC1LI2, COPB2, SYS1, DENND5A, KIF20B, YWHAE, HSP90B1, TBC1D25, COPA, KIF3B, M6PR, KIF27, COLEC12, SCARF1, KIF4A, DYNC1LI1, TBC1D10B, ARFGAP2, GGA1, CD163, RAB3GAP1, TBC1D4, TUBB4A, RALGAPA2, DENND5B, EGFR, COG6, COPS5, MIA3, GJB5, TMED2, TBC1D16, LMAN2L, TUBA4B, GRK2, TPD52L1, ACTB, BLOC1S3, SEC23IP, UBQLN2, MAN2A2, MSR1, DENND2D, TRAPPC11, RAB43, STAM, MYO6, CLVS1, CHMP4A, VPS37C, CLINT1, TUBB1, CD55, GJA5, ARF4, YWHAB, ANK1, ALPP, RAB8A, KIF5A, KDELR1, NAA30, TGOLN2, UBC, TRAPPC6A, NAPG, GCC1, CLVS2, COL1A2, SSC5D, PREB, LRP1, TOR1A, ACTR3, OCRL, AP1S3, AP2A2, VPS37B, KIFC1, GJB7, AP1M1, LDLR, AP2A1, RIN1, DCTN1, AP1G2, VTA1, RAB33B, SEC16A, AP2B1, GGA3, RAB38, TUBB2B, RPS27A, KLC3, MAP1LC3B, DENND6A, CLTC, TBC1D20, TUBA3D, LMAN2, LNPEP, F8, AP4S1, UBQLN1, CCZ1B, EPS15, MAN1A1, CCZ1, RAB11B, CHM, STX16, TUBB3, KLC4, FCHO2, FTH1, HGS, KIF18A, EPGN, RAB14, DCTN3, COL3A1, CPD, AP4M1, GAK, RAB41, SNF8, KIFC2, TUBB8, ARPC3, KIF5B, HSPH1, RAB39B, TBC1D7, TRAPPC1, TUBA3E, ZW10, USP6NL, HBA2, SEC24C, BET1, RABGEF1, NBAS, GRK3, RHOQ, AVP, COPS8, HP, COG1, ARF1, APOB, COL7A1, PRKAB2, DYNC1I2, KIF22, HIP1R, NECAP2, RAB4A, BNIP1, RAB13, GDI2, VPS37D, TRAPPC2L, CAPZA2, GABARAP, ANK3, MAN2A1, RAB10, RAB32, SPTBN5, SCOC, AVPR2, AP2M1, TRAPPC5, SFN, EXOC5, UBB, ARL1, SLC2A8, RAB30, VAMP7, VAMP2, TUBA1B, DENND1B, REPS1, SNAP23, MYH9, TRAPPC9, EXOC7, SPTA1, LMAN1, SPARC, SRC, MVB12A, HYOU1, SEC31A, SEC23A, COG8, ALS2, APOL1, WASL, GBF1, TUBA4A, DENND1C, HBB, SPTBN4, VTI1A, RAB1B, CNIH1, SBF2, ARPC5, CTTN, ARPC2, CHMP6, COPS3, TMF1, CBL, PAFAH1B1, SLC18A3, RAB6A, TBC1D1, MADD, STX5, ARFIP2, PRKAB1, PPP6R1, SCFD1, RABEP1, AP1M2, SH3GL1, PPP6R3, TRIP11, RAB27A, DENND4B, GJA9, REPS2, CHMP7, SEC24B, VPS52, DENND2B, AREG, SH3GL3, HSP90AA1, COG3, ARF3, DCTN4, OPTN, SH3D19, COPB1, TRAPPC13, RAB7A, RAB1A, COPG1, RAB9A, AP1S2, PLA2G6, YIPF6, KIF2C, GGA2, GOLGA5, SBF1, KIF18B, PUM1, SCARB1, TUBA1A, MVB12B, UBA52, DYNLL1, COL1A1, CLTA, SNX18, KIF15, RAB18, AGFG1, DENND2C, MARCO, NAPB, SYNJ2, SNX5, COL4A1, HBA1, GJC1, GCC2, DCTN2, SERPINA1, KIF6, DAB2, RAB21, RAB5A, EREG, CLTB, CD4, ULK1, AGPAT3, CHMP2A, DYNLL2, AP1B1, VAMP3, ARFGAP1, CENPE, TUBB8B, KIF1A, ARFGAP3, GJD3, KIF21B, GJD2, STAM2, GOSR1, TUBB6, EXOC2, SEC22A, VPS36, SCGB3A2, F5, PRKAA2, ACTR2, TBC1D24, GNS, TSC2, EPS15L1, COG2, HPS1, TBC1D8B, RACGAP1, SORT1, RALGAPB, RAB8B, CD59, GRB2, TMED3, DNM3, FZD4, SYT8, KIF9, RAB39A, VPS37A, BTC, GDI1, MIA2, KIF19, KIF20A, EGF, UBAP1, ANKRD28, RAB6B, YWHAZ, AP4B1, KIF3A, AP3S1, DNM2, TMED7, BLOC1S1, CHMP3, CAPZB, GRIA1, MAN1C1, GJA1, TBC1D14, STAB1, APP, CD3G, DENND1A, TACR1, NAA38, TBC1D10A, COPZ1, TBC1D10C, GORASP1, CSNK1D, ACTR1A, RAB12, SPTAN1, NAA35, KIF2A, COG5, TOR1B, KIF1B, SNAPIN, PLIN3, VPS28, PIK3C2A, TRAPPC4, GJA8, AAK1, SH3GL2, TBC1D17, STX4, FOLR1, GOLGA1, ITSN1, TUBA3C, TUBAL3, HSPA8, STXBP3, DCTN6, CNIH2, VPS45, TMEM115, RABGAP1, TUBB2A, AP3B1, RALA, VAMP4, EXOC4, ARRB2, LMAN1L, GJB4, AP4E1, RAB9B, RAB7B, RABEPK

Column: IID3-12-e70052-s001.docx-0-Supplementary_Table_S2_354_intersect_genes_DE-VMTRGs
Genes (309): RAC1, SNAP29, RALA, KIF15, ARFGAP1, KIF2A, GJB2, AP2A1, DNM1, BLOC1S4, RHOQ, MAN1C1, SYTL1, AP1M1, HGS, CD4, GALNT1, RAB10, TMED9, MAN2A2, KDELR3, ULK1, BLOC1S3, ITSN1, GJA1, LOC102723407, CTTN, TRAPPC4, VAMP8, EXOC7, KLC1, TSC2, SPARC, CHMP3, MVB12A, COG5, CALR, RGP1, TOR1B, MYO6, DVL2, DENND1C, COPS3, PLA2G6, COPS7B, GJB5, SEC22C, VPS51, TUBA1A, AP1S2, TMED2, NSF, RPS27A, MIA2, ANK3, SCARF1, HBEGF, GABARAP, CD3D, HSP90AA1, EPS15L1, SEC23A, KIF4A, ASPSCR1, BIN1, RACGAP1, COL1A2, MASP1, ARF3, SEC31A, SPTBN1, DYNC1LI2, SAA1, CYTH2, TUBA1C, MAP1LC3B, SFN, KIF22, HSPA8, GJC1, MVB12B, CHML, REPS1, NEDD8, KIF3B, TBC1D1, YWHAH, VPS4B, YWHAZ, ARRB1, YWHAB, SEC24D, TMED7, LRP1, EPN1, RIN2, DENND3, COG4, SSC5D, TBC1D15, VPS37D, CLTCL1, NAPA, HSP90B1, PAFAH1B1, LMAN2, AP1B1, RHOBTB3, TFRC, TRAPPC12, TPD52, VPS37B, VPS37A, RINL, ITSN2, EXOC2, PPP6R1, CNIH2, GJB3, PRKAG2, CHMP4C, DCTN2, CSNK1D, COPA, GJA4, GABARAPL2, WNT5A, CHMP5, DAB2, CENPE, SNX5, SPTAN1, SPTBN2, TRAPPC10, CAPZA1, PLIN3, RAB3IL1, TXNDC5, GORASP1, RAB30, KIF20B, CTSZ, APOL1, DENND4B, GOLGA2, RAB7B, ZW10, DENND2B, TRIP10, YKT6, EXOC8, SEC24C, AP1S1, VAMP7, KLC4, COG8, TRAPPC2L, YWHAG, PICALM, SNAPIN, GGA1, HP, GJB4, RAB14, DNASE2, STX6, PPP6C, BICD2, UBQLN2, TUBB2B, SYT8, FZD4, SH3D19, UBC, KIF18A, LDLRAP1, AKT3, RAB32, FCHO1, TBC1D2, SYT11, MARCO, CD163, GCC2, AP1G2, FNBP1, ACTB, COL4A2, AREG, CD3G, TBC1D14, GJA5, MADD, SNF8, TBC1D10A, CCZ1B, SEC22B, DENND5B, VPS25, KIF26B, RAB7A, COL1A1, ACTR2, STX18, SNAP23, ACTR10, SBF2, KIF9, CLTB, CHMP4B, DYNC1H1, YWHAQ, AP2A2, VAMP2, CHMP4A, CPD, COL3A1, HBA2, RAB21, TBC1D17, STAB1, DCTN1, STX4, UBA52, KIF16B, CD59, HBB, MAN1A1, TMED3, KDELR2, DENND4C, DYNC1I2, KIF11, ACTG1, ACBD3, AP2S1, COPS8, VPS28, AP1M2, COG1, DENND1B, KIF20A, KDELR1, ARPC1A, GRB2, RAB27B, CCZ1, CYTH3, PACSIN3, TUBB4B, MYO1C, FTL, DNM2, GOLGA5, SPTBN5, GAK, RABGEF1, GDI2, GJC2, VPS52, ARFRP1, GOSR2, STON1, KIF18B, COLEC12, SCFD1, SERPINA1, RAB1B, EPN2, GOLIM4, GJB6, GALNT2, CUX1, BICD1, AKT2, EXOC3, ARF6, TUBA4A, TGFA, TRAPPC6A, F8, STON2, DCTN3, ARFIP2, TRAPPC1, KIF5B, KIF2C, AKT1, SNX9, KLC3, PAFAH1B3, AP1S3, CAPZA2, GCC1, COPZ2, KIF23, GDI1, KIFC1, DENND5A, FTH1, DENND2D, DYNLL2, SYNJ2, ANKRD28, LMAN1, HSPH1, SURF4, RAB38, DENND2A

Column: IID3-12-e70052-s002.docx-0-Supplementary_Table_S3_Results_of_Univariate_Cox_analysis
Genes (25): TMED2, TXNDC5, CD3G, YWHAG, SPTBN1, CD3D, KIF22, ACBD3, TGFA, YKT6, KIF26B, SEC31A, DENND2D, DNASE2, KDELR2, SEC23A, SBF2, COPA, TFRC, RGP1, CHMP4C, HGS, CAPZA2, MAN1C1, DENND4C

Column: IID3-12-e70052-s004.docx-0-Supplementary_Table_S4_Results_of_LASSO_regression_analysis_lasso_least_absolute_shrinkage_and_selection_operator
Genes (14): KIF26B, KIF22, CAPZA2, YKT6, DNASE2, TGFA, TFRC, CHMP4C, KDELR2, DENND2D, SEC31A, MAN1C1, SEC23A, HGS
